Paper: PMC4556673 (part 2 of 3)
Gene lists read by software from the paper's tables and supplementary files (Rummagene). Names were converted to human gene symbols, whatever the organism studied; row order is not kept.

Column: pone.0136851.s007.xlsx-all-Unnamed_7
Genes (1617): AADAC, AADACL2, ABCB7, ABCB8, ABCC1, ABCC6, ABCF2, ACBD3, ACBD7, ACKR1, ACOT12, ACP6, ACSL4, ACTBL2, ACTL6A, ACTR3, ACTR3C, ACTRT1, ADAM15, ADAM18, ADAM2, ADAM28, ADAM32, ADAM7, ADAM9, ADAMDEC1, ADAMTS19, ADAMTS4, ADAMTS6, ADAMTSL4, ADAR, ADARB2, ADCK5, ADCY8, ADCYAP1, ADGRB1, ADGRB3, ADGRV1, ADRA1A, AFF4, AFG1L, AGAP3, AGGF1, AGO2, AGPAT5, AGTR2, AIG1, AIM2, AKAP14, AKIRIN2, AKNA, AKR1C1, AKR1C2, AKR1C3, AKR1C4, AKR1C8, AKR1E2, ALDH7A1, ALDOA, ALG13, AMOT, AMY1A, AMY1C, AMY2A, ANGPT2, ANK1, ANKDD1B, ANKRD16, ANKRD18B, ANKRD29, ANKRD30A, ANKRD31, ANKRD34A, ANKRD34B, ANKRD35, ANKRD36B, ANKRD55, ANKRD6, ANO1, ANP32E, ANXA9, AP1G2, AP3B1, AP3M2, AP3S1, APC, APCS, APH1A, APLN, APOA2, AQP10, AQP4, ARB2A, ARC, ARHGAP30, ARHGAP36, ARHGAP39, ARHGEF10, ARHGEF11, ARHGEF2, ARL13A, ARL13B, ARL8A, ARMC1, ARMCX1, ARMCX2, ARMCX3, ARMCX4, ARMCX5, ARMCX6, ARNT, ARRDC3, ARSB, ARSK, ASAP1, ASB10, ASB13, ASH1L, ASIC3, ASPH, ASPHD1, ATF6, ATG10, ATG12, ATG4A, ATG5, ATP1A2, ATP1A4, ATP1B4, ATP5F1C, ATP6V0E2, ATP6V1G1, ATP6V1G3, ATP7A, ATP8B2, ATRX, B3GAT2, B4GALT3, B4GALT6, BACH2, BAMBI, BCAN, BCKDHB, BCL9, BDP1, BEND3, BEND7, BEX1, BEX2, BEX3, BEX4, BEX5, BGLAP, BHLHE22, BHMT, BHMT2, BIN3, BLK, BMERB1, BMP1, BNIP3L, BNIPL, BOLA1, BOLA2B, BOP1, BPNT2, BRWD3, BTF3, BTG3, BTK, C10orf67, C16orf54, C19orf12, C1GALT1C1, C1QL3, C1orf53, C1orf54, C1orf56, C21orf91, C2CD4D, C5orf24, C6orf163, C7orf57, C8orf33, C8orf58, C8orf74, C8orf82, CA14, CA8, CABLES1, CABYR, CACNA1S, CADM3, CALML3, CALML5, CAMK1D, CAMK4, CAMLG, CAMSAP2, CAPN6, CASP8AP2, CASQ1, CAST, CATSPER3, CCAR2, CCDC112, CCDC125, CCDC160, CCDC166, CCDC25, CCDC3, CCDC73, CCN4, CCNB1, CCNE1, CCNH, CCNY, CCT3, CD109, CD160, CD180, CD1A, CD1B, CD1C, CD1D, CD1E, CD244, CD48, CD5L, CD84, CDC123, CDC42BPA, CDC42SE1, CDC42SE2, CDC50A, CDCA2, CDH2, CDK5, CDK7, CDKL3, CDNF, CDO1, CEBPD, CELF2, CELF3, CENPH, CENPI, CENPK, CEP120, CEP162, CEP20, CEP89, CERS2, CERT1, CETN3, CFAP126, CFAP141, CFAP206, CFAP45, CGA, CGAS, CGN, CHD1, CHD1L, CHD7, CHIC1, CHIC2, CHML, CHMP7, CHODL, CHPF2, CHRAC1, CHRNA2, CHRNA6, CHRNB2, CHRNB3, CHST9, CHSY3, CHTOP, CIART, CKMT2, CKS1B, CLDN11, CLIC2, CLK2, CLN8, CLU, CLVS1, CMTM5, CNR1, COL11A2, COL12A1, COL19A1, COL22A1, COL27A1, COL4A5, COL4A6, COL9A1, COMMD10, COMMD5, COPA, COQ8A, COX7A2, COX7B, COX7C, CPSF1, CPXCR1, CR1, CRABP2, CRB1, CRCT1, CREB3L4, CREM, CRH, CRHBP, CRP, CRTC2, CSF2RA, CSMD1, CSN1S1, CSN2, CSNK1G3, CSTF2, CT45A1, CT45A2, CT45A3, CT45A6, CT47A1, CT47A11, CT47A3, CT47A4, CT47A5, CT47B1, CT55, CT83, CTSK, CTSS, CTTN, CUBN, CUL2, CUL4B, CWC27, CXADR, CYB5R4, CYC1, CYP11B1, CYP11B2, CYP26B1, CYP7A1, CYP7B1, CYRIB, CYSLTR1, DAP3, DAZL, DCAF12L1, DCAF12L2, DCAF8, DCLRE1C, DCP2, DCST1, DCST2, DCTN6, DCX, DDX4, DDX43, DDX46, DDX59, DEDD, DEFA1, DEFA1B, DEFA4, DEFA5, DEFA6, DEFB1, DENND1B, DENND3, DENND4B, DEPDC1B, DGAT1, DHFR, DHTKD1, DHX29, DIAPH2, DIMT1, DIP2C, DKK4, DLGAP2, DMGDH, DMRTA2, DMTN, DMXL1, DNAAF11, DNAAF6, DNAJC19, DNAJC5B, DOC2A, DOCK11, DOCK5, DOK2, DOP1A, DPM3, DPPA5, DPYS, DPYSL2, DRC11L, DSC1, DSC2, DSC3, DSG1, DSG2, DSG3, DSG4, DTWD2, DUSP12, DUSP23, DUSP26, DUSP4, EBF2, ECHDC3, ECM1, ECT2, EDIL3, EEF1A1, EEF1D, EFNA1, EFNA3, EFNA5, EFR3A, EFS, EGR3, EIF5A2, ELF3, ELL2, ELOVL4, ELOVL7, ELP3, ENC1, ENOX2, ENSA, ENTPD4, ENTREP3, EPB41L4A, EPHA7, EPHX1, EPHX2, EPPK1, ERAP1, ERBIN, ERCC8, ERI1, ERICH1, ESCO2, ESX1, ETV3, ETV3L, EXO1, EXOSC4, EXTL3, F11R, F2R, F2RL1, F2RL2, F8A2, F8A3, FAAP24, FADD, FAM107B, FAM110B, FAM133A, FAM135A, FAM135B, FAM151B, FAM169A, FAM170A, FAM171A1, FAM174A, FAM199X, FAM81B, FASTK, FBH1, FBN2, FBXL17, FBXL6, FBXO16, FBXO25, FCER1A, FCER1G, FCGR1A, FCGR2A, FCGR2B, FCGR3A, FCHO2, FCRL1, FCRL2, FCRL3, FCRL4, FCRL5, FCRL6, FCRLA, FCRLB, FDFT1, FDPS, FEM1C, FER, FGF16, FGF17, FH, FHIP2B, FILIP1, FIMP1, FIP1L1, FLG, FLG2, FMO5, FNDC3B, FNTA, FOXH1, FOXO3, FRMD4A, FRMD7, FRMPD3, FTMT, FUT9, FZD3, FZD8, GABPB1, GABPB2, GABRR1, GABRR2, GAPT, GAREM1, GATA3, GATA4, GATAD2B, GBA1, GBE1, GBX1, GCNT4, GDF9, GDI2, GDPD3, GFM2, GFRA2, GFUS, GGH, GHSR, GIMAP1, GIMAP2, GIMAP4, GIMAP5, GIMAP6, GIMAP7, GIMAP8, GIN1, GJA10, GJA5, GJB7, GJD4, GLA, GLI4, GLMP, GLRX, GLUD2, GML, GNB4, GNRH1, GOLPH3L, GON4L, GPAA1, GPATCH1, GPATCH4, GPBP1, GPC3, GPC4, GPHRA, GPHRB, GPIHBP1, GPR119, GPR150, GPR174, GPR20, GPR25, GPR37L1, GPRASP2, GPRASP3, GPT, GRAMD2B, GRIA3, GRINA, GSDMC, GSDMD, GSR, GTF2E2, GTF2H2C, GTPBP4, GUCY2F, H2AB2, H2AB3, H2AC18, H2AC19, H2BC18, H2BC21, H2BW1, H2BW2, H3-3A, H3-7, H3C13, H3C14, H3C15, H4C14, H4C15, HAPLN1, HAPLN2, HAX1, HCN3, HDGF, HEXB, HGH1, HGSNAT, HHLA1, HINT1, HIRIP3, HJV, HMBOX1, HMGCR, HMGN3, HMGN5, HNRNPH2, HOMER1, HOOK3, HPRT1, HR, HRH4, HRNR, HS6ST2, HSD17B4, HSF1, HSPA13, HSPA14, HSPA4, HSPA6, HTN1, HTN3, HTR1A, HTR1B, HTR1E, HTR2C, IBTK, IDI1, IDI2, IDO1, IDO2, IFI16, IGFN1, IGSF1, IGSF8, IGSF9, IKBKB, IL13RA1, IL13RA2, IL15RA, IL1RAPL2, IL25, IL2RA, IL31RA, IL4, IL6R, IL6ST, IL9R, ILF2, IMPACT, IMPG1, INAVA, INO80E, INSRR, INTS3, INTS6L, INTS9, IPO11, IQGAP2, IQGAP3, IRAK1BP1, IRS4, ISG20L2, ISL2, ISOC1, ITGA10, ITGA8, ITGAE, ITIH2, ITIH5, ITLN1, ITLN2, ITM2A, ITPKB, IVL, JADE2, JCAD, JMY, JRK, JTB, KAT6A, KBTBD11, KCNE5, KCNH2, KCNJ10, KCNJ9, KCNK9, KCNMB2, KCNMB3, KCNN2, KCNN3, KCNQ3, KCNQ5, KCNU1, KCNV1, KCTD1, KCTD13, KCTD9, KGD4, KHDC1, KHDC1L, KHDC3L, KHDC4, KHDRBS3, KIAA0825, KIAA1210, KIAA1217, KIF13B, KIF14, KIF21B, KIF22, KIF2A, KIF3A, KIFC2, KIN, KIRREL1, KIT, KLF6, KLHDC9, KLHL13, KMO, KNL1, KPLCE, KPRP, KRABD3, KRTCAP2, LAD1, LAMA3, LAMP2, LAMTOR2, LARP4B, LCA5, LCE1A, LCE1B, LCE1C, LCE1D, LCE1E, LCE1F, LCE2A, LCE2B, LCE2D, LCE3A, LCE3D, LCE3E, LCE4A, LCE5A, LCE6A, LEAP2, LEFTY1, LEFTY2, LELP1, LENEP, LEPROTL1, LGI3, LHFPL1, LHFPL2, LHX9, LIN9, LIPI, LIX1L, LMBRD1, LMNA, LMNB1, LNPEP, LONRF3, LOX, LOXL2, LPAR4, LRATD2, LRCH2, LRCH4, LRRC14, LRRC61, LRRC71, LTAP1, LUZP4, LY6D, LY6E, LY6H, LY6K, LY9, LYNX1, LYPD2, LYRM2, LYRM7, LYSMD1, LYZL1, LYZL2, MACIR, MAF1, MAFA, MAGEE1, MAGEE2, MAGT1, MAN2A1, MANEA, MAP1LC3C, MAP3K1, MAP3K7, MAP3K8, MAP4K1, MAPK15, MAPK3, MARF1, MARK2, MARVELD2, MAST4, MAZ, MCC, MCCC2, MCL1, MCM10, MCM4, MCPH1, MCTP1, MCTS1, MDN1, ME1, MEF2C, MEF2D, MEGF10, MEIG1, MEP1B, METTL25B, MEX3A, MFHAS1, MFN1, MID2, MIER3, MINDY1, MIXL1, MKX, MLLT11, MMGT1, MNDA, MORC4, MORF4L2, MOSPD1, MPP7, MPZ, MRAP2, MROH1, MROH6, MRPL24, MRPL47, MRPL9, MRPS21, MSH3, MSRA, MSTO1, MTFR1, MTMR11, MTMR9, MTO1, MTPAP, MTRES1, MTREX, MTX1, MUC1, MVP, MYC, MYH11, MYH6, MYH7, MYO6, MYOM2, NAALADL2, NAIP, NAP1L3, NAPRT, NAXE, NBPF10, NBPF11, NBPF15, NBPF20, NCAM2, NCBP2L, NCEH1, NCSTN, NDE1, NDRG1, NDUFA1, NDUFAF2, NDUFB5, NDUFS2, NECTIN4, NEFL, NEFM, NEIL2, NEK7, NES, NET1, NEXMIF, NGDN, NHLH1, NIT1, NKAIN3, NKAP, NKRF, NKX2-6, NKX3-1, NLGN1, NLGN2, NLN, NMT2, NOMO2, NOS1AP, NOS3, NOX1, NPC1, NPM2, NPR1, NR1I3, NR2E1, NR2F1, NR5A2, NRBP2, NREP, NRG1, NRIP1, NSA2, NSMAF, NSMCE2, NT5E, NTAN1, NTRK1, NUB1, NUDT12, NUDT17, NUDT18, NUDT5, NUGGC, NUP210L, NUP62CL, NXF2, NXF2B, NXF3, NXT2, OAZ3, OC90, OCRL, ODAD2, ODAM, OGFRL1, OLAH, OLFML2B, OOEP, OPLAH, OPN3, OPTN, OR10J1, OR10J5, OR10K1, OR10K2, OR10R2, OR10T2, OR10X1, OR10Z1, OR13H1, OR6K2, OR6K3, OR6K6, OR6N1, OR6N2, OR6P1, OR6Y1, ORC3, ORM2, OSBPL1A, OSTM1, OTP, OTUD1, OTUD7B, P2RY1, P2RY10, PABIR2, PABIR3, PABPC1, PABPC5, PAGR1, PAK3, PAM, PAQR6, PARD3, PARP1, PARP10, PBDC1, PBK, PBXIP1, PCBD2, PCDH11X, PCDH19, PCP4L1, PDE4D, PDE4DIP, PDE7A, PDE8B, PDGFRA, PDLIM2, PDSS2, PDXDC1, PDZK1, PEA15, PEAR1, PEBP4, PEX11B, PEX5L, PFDN2, PFKFB3, PFKP, PGGT1B, PGK1, PGLYRP4, PGM3, PGRMC1, PHAX, PHF20L1, PHF6, PHIP, PHYH, PHYHIP, PI4KB, PIAS3, PIGM, PIK3CA, PIK3R1, PIP5K1A, PITRM1, PIWIL2, PJA2, PKLR, PKP1, PLAC1, PLAT, PLD1, PLD5, PLEC, PLEKHF1, PLEKHO1, PLK2, PLP1, PLPP1, PLS3, PM20D2, PMF1, PMVK, PNMA2, PNOC, PNRC1, POC5, POFUT3, POGZ, POLB, POLK, POLR3C, POLR3D, POLR3G, POLR3GL, POP4, POTEA, POTED, POU5F1B, PPDPFL, PPFIA1, PPIAL4C, PPIAL4D, PPIAL4G, PPIC, PPIP5K2, PPOX, PPP1R3B, PPP2CA, PPP2CB, PPP2R2A, PPP3CC, PPP4C, PPWD1, PRCC, PRDM6, PRIMA1, PRKAB2, PRKCQ, PRKD1, PRKDC, PROS1, PROSER2, PRPF18, PRPF3, PRPS1, PRR16, PRR27, PRR32, PRR9, PRRC1, PRRT2, PRSS35, PRSS55, PRUNE1, PSEN2, PSMA8, PSMB4, PSMD10, PTK2B, PTP4A3, PTPN7, PTPRC, PUF60, PURG, PYCR3, PYGO2, PYHIN1, QPRT, QRSL1, QSOX1, R3HCC1, RAB13, RAB25, RAB2A, RAB33A, RAB3C, RAB9B, RABL2A, RAD17, RAD50, RADX, RAP2C, RARRES2, RARS2, RASA1, RASGRF2, RBBP8, RBM11, RBM17, RBM41, RBM8A, RBMX2, RBPMS, RECQL4, REEP4, REEP5, REPIN1, RFESD, RFX5, RGMB, RGS7, RGS7BP, RHBG, RHOBTB2, RHOBTB3, RHOXF1, RHOXF2B, RHPN1, RHPN2, RIMS1, RIMS2, RIOK3, RIPPLY2, RIT1, RLIM, RMC1, RNF115, RNF122, RNF125, RNF128, RNF138, RNF170, RNF180, RNGTT, RNPEP, RORC, RP1L1, RPL22L1, RPL39, RPL8, RPRD2, RPS23, RPS27, RPTN, RPUSD2, RRAGD, RTL3, RTL4, RTL8A, RTL8B, RTL8C, RTN3, RTN4IP1, RUMY3, RUMY4, RUSC1, RWDD2A, RXFP4, S100A1, S100A10, S100A12, S100A13, S100A14, S100A16, S100A2, S100A3, S100A4, S100A5, S100A6, S100A7, S100A7A, S100A8, S100A9, S100Z, SACK1H, SAGE1, SAMSN1, SAR1B, SARAF, SCAMP1, SCAMP3, SCARA3, SCARA5, SCML4, SCNM1, SCRIB, SCRT1, SDCBP, SDE2, SDHAF4, SDHC, SEC22B, SEC24A, SEC61A2, SEC63, SELENBP1, SEMA4A, SEMA6A, SEMA6C, SENP6, SEPHS1, SERF1A, SERF1B, SETD9, SETDB1, SEZ6L2, SF3B4, SFMBT2, SFTPC, SGTB, SH2D1A, SH2D2A, SH3BGRL, SH3BGRL2, SHANK2, SHARPIN, SHC1, SHE, SHISAL2B, SHROOM1, SKIC3, SKP1, SLA, SLAMF1, SLAMF6, SLAMF7, SLAMF8, SLAMF9, SLC12A2, SLC16A2, SLC17A5, SLC20A2, SLC22A17, SLC25A14, SLC25A37, SLC25A43, SLC25A44, SLC25A46, SLC25A5, SLC25A52, SLC25A53, SLC27A3, SLC27A6, SLC2A2, SLC30A5, SLC33A2, SLC35A1, SLC35D4, SLC35G5, SLC38A9, SLC39A1, SLC39A14, SLC39A4, SLC45A4, SLC4A2, SLC50A1, SLC52A2, SLC6A14, SLC7A9, SLCO4C1, SLCO6A1, SLF1, SLURP1, SLX1A, SMAP1, SMARCA1, SMARCD3, SMCP, SMG5, SMIM15, SMIM19, SMIM8, SMN1, SMN2, SNAI2, SNAP91, SNAPIN, SNCAIP, SNTG1, SNX14, SNX2, SNX24, SNX27, SNX3, SOBP, SORBS3, SOWAHA, SOWAHD, SOX7, SPACA1, SPATA16, SPATA9, SPATC1, SPIDR, SPMIP10, SPRR1A, SPRR1B, SPRR2A, SPRR2B, SPRR2D, SPRR2G, SPRR3, SPRR4, SPRY3, SPTA1, SREK1, SREK1IP1, SRFBP1, SRGAP2B, SRP19, SRPX2, SRSF12, SS18, SSBP2, SSR2, ST3GAL1, STAG2, STARD4, STATH, STC1, STEEP1, STMN4, STOML1, STUM, SUV39H2, SV2A, SV2C, SVIL, SYBU, SYNCRIP, SYT11, SYTL4, TAF3, TAF4B, TAF7L, TAF9, TAF9B, TAGLN2, TAOK2, TARS2, TASOR2, TBC1D8B, TBCA, TBL1XR1, TBX18, TBX22, TBX6, TCEAL1, TCEAL2, TCEAL3, TCEAL4, TCEAL5, TCEAL6, TCEAL7, TCEAL8, TCEAL9, TCF7, TCHH, TCHHL1, TCIM, TDRD10, TDRD12, TDRKH, TDRP, TENM1, TENT2, TENT5A, TENT5D, TEX13B, TEX15, TFDP3, TG, TGIF2LX, THAP1, THBS3, THEM4, THEM5, THEM6, THOC2, THTPA, TICAM2, TIMM8A, TLCD3B, TLX2, TMEM161B, TMEM167A, TMEM171, TMEM174, TMEM176A, TMEM176B, TMEM212, TMEM219, TMEM255A, TMEM268, TMEM35A, TMEM71, TMEM79, TMEM9, TMOD4, TMPRSS15, TMSB15A, TMSB15B, TMUB1, TNC, TNFAIP8, TNFRSF10A, TNFRSF10B, TNFRSF10C, TNFRSF10D, TNFRSF21, TNFSF10, TNFSF15, TNFSF8, TNIK, TNKS, TNMD, TNNT1, TNNT2, TNPO1, TOMM40L, TONSL, TOP1MT, TOX, TPBG, TPM3, TRAPPC13, TRAPPC8, TRAPPC9, TRIB1, TRIM23, TRIM35, TRIM36, TRIM55, TRMT2B, TRPC5, TSACC, TSC22D3, TSHZ3, TSLP, TSNARE1, TSPAN6, TTC14, TTC24, TTC39C, TTI2, TTK, TTPA, TTR, TUBAL3, TUFT1, TXNDC15, TXNIP, UBAP2L, UBE2A, UBE2B, UBE2J1, UBE2Q1, UBE2V2, UBE3D, UBQLN4, UBXN2B, UBXN8, UCMA, UCN3, UFL1, UNC5D, UPF2, UPF3B, UPRT, UQCRFS1, UQCRQ, URI1, USF1, USP13, USP21, USP25, USP26, USP6NL, UTP15, VAMP7, VANGL2, VCAN, VDAC3, VHLL, VPS13A, VPS13B, VPS28, VPS45, VPS72, VSIG1, VSIG8, VSTM2B, WAC, WDR36, WDR37, WDR41, WDR44, WDR64, WDR86, WDR88, WDR97, WHRN, WRN, XIAP, XKR5, XKR6, XKRX, XPO7, XRCC4, XTBD1, YPEL3, YTHDC2, YTHDF3, ZBED3, ZBTB7B, ZC3H3, ZCCHC10, ZCCHC12, ZCCHC13, ZCCHC9, ZDHHC15, ZEB1, ZFAT, ZFP41, ZFTA, ZFTRAF1, ZFYVE16, ZG16, ZMAT1, ZMAT3, ZMAT4, ZNF16, ZNF236, ZNF250, ZNF251, ZNF280C, ZNF281, ZNF292, ZNF34, ZNF395, ZNF438, ZNF449, ZNF467, ZNF517, ZNF521, ZNF536, ZNF596, ZNF608, ZNF623, ZNF639, ZNF678, ZNF687, ZNF696, ZNF7, ZNF707, ZNF746, ZNF75D, ZNF775, ZNF777, ZNF783, ZNF862, ZSWIM6

Column: pone.0136851.s007.xlsx-all-Unnamed_10
Genes (1827): AADAC, AADACL2, ABCB7, ABCB8, ABCC1, ABCC6, ABCF2, ACBD3, ACBD7, ACKR1, ACOT12, ACP6, ACSL4, ACTBL2, ACTL6A, ACTR3, ACTR3C, ACTRT1, ADAM15, ADAM18, ADAM2, ADAM28, ADAM32, ADAM7, ADAM9, ADAMDEC1, ADAMTS19, ADAMTS4, ADAMTS6, ADAMTSL4, ADAR, ADARB2, ADCK5, ADCY8, ADCYAP1, ADGRB1, ADGRB3, ADGRG4, ADGRV1, ADRA1A, AFF2, AFF4, AFG1L, AGAP3, AGGF1, AGO2, AGPAT5, AGTR2, AIG1, AIM2, AKAP14, AKIRIN2, AKNA, AKR1C1, AKR1C2, AKR1C3, AKR1C4, AKR1C8, AKR1E2, ALDH7A1, ALDOA, ALG13, AMOT, AMY1A, AMY1C, AMY2A, ANGPT2, ANK1, ANKDD1B, ANKRA2, ANKRD16, ANKRD18B, ANKRD20A1, ANKRD29, ANKRD30A, ANKRD31, ANKRD34A, ANKRD34B, ANKRD35, ANKRD36B, ANKRD55, ANKRD6, ANO1, ANP32E, ANXA9, AP1G2, AP3B1, AP3M2, AP3S1, APC, APCS, APH1A, APLN, APOA2, AQP10, AQP4, ARB2A, ARC, ARHGAP30, ARHGAP36, ARHGAP39, ARHGEF10, ARHGEF11, ARHGEF2, ARHGEF6, ARL13A, ARL13B, ARL15, ARL8A, ARMC1, ARMCX1, ARMCX2, ARMCX3, ARMCX4, ARMCX5, ARMCX6, ARNT, ARRDC3, ARSB, ARSK, ASAP1, ASB10, ASB13, ASCC3, ASH1L, ASIC3, ASL, ASPH, ASPHD1, ATF6, ATG10, ATG12, ATG4A, ATG5, ATP11C, ATP1A2, ATP1A4, ATP1B4, ATP5F1C, ATP6V0E2, ATP6V1B2, ATP6V1G1, ATP6V1G3, ATP7A, ATP8B2, ATRN, ATRX, B3GAT2, B4GALT1, B4GALT3, B4GALT6, BACH2, BAMBI, BCAN, BCKDHB, BCL9, BDP1, BEND3, BEND7, BEX1, BEX2, BEX3, BEX4, BEX5, BGLAP, BHLHE22, BHMT, BHMT2, BIN3, BLK, BMERB1, BMP1, BNIP3L, BNIPL, BOLA1, BOLA2B, BOP1, BPNT2, BRS3, BRWD3, BTBD18, BTF3, BTG3, BTK, C10orf67, C14orf39, C16orf54, C18orf63, C19orf12, C1GALT1C1, C1QL3, C1orf53, C1orf54, C1orf56, C20orf202, C21orf91, C2CD4D, C5orf24, C6orf163, C8orf33, C8orf58, C8orf74, C8orf82, CA14, CA8, CABLES1, CABYR, CACNA1S, CADM3, CALML3, CALML5, CAMK1D, CAMK4, CAMLG, CAMSAP2, CAPN6, CASP8AP2, CASQ1, CAST, CATSPER3, CC2D2B, CCAR2, CCDC112, CCDC125, CCDC160, CCDC166, CCDC178, CCDC25, CCDC3, CCDC73, CCN4, CCNB1, CCNE1, CCNH, CCNO, CCNY, CCT3, CD109, CD160, CD180, CD1A, CD1B, CD1C, CD1D, CD1E, CD244, CD247, CD40LG, CD48, CD5L, CD84, CD99L2, CDC123, CDC20B, CDC42BPA, CDC42SE1, CDC42SE2, CDC50A, CDCA2, CDH2, CDIPT, CDK5, CDK7, CDKL3, CDNF, CDO1, CEBPD, CELF2, CELF3, CENPH, CENPI, CENPK, CEP120, CEP162, CEP20, CEP89, CERS2, CERT1, CETN3, CFAP126, CFAP141, CFAP206, CFAP45, CGA, CGAS, CGN, CHD1, CHD1L, CHD7, CHIC1, CHIC2, CHML, CHMP7, CHODL, CHPF2, CHRAC1, CHRNA2, CHRNA6, CHRNB2, CHRNB3, CHST9, CHSY3, CHTOP, CIART, CKMT2, CKS1B, CLDN11, CLIC2, CLK2, CLN8, CLP1, CLU, CLVS1, CMTM5, CNR1, CNTF, CNTLN, CNTNAP3B, COL11A2, COL12A1, COL19A1, COL22A1, COL27A1, COL4A5, COL4A6, COL9A1, COMMD10, COMMD5, COPA, COQ8A, CORO1A, COX7A2, COX7B, COX7C, CPSF1, CPXCR1, CR1, CRABP2, CRB1, CRCT1, CREB3L4, CREM, CRH, CRHBP, CRNN, CRP, CRTC2, CSF2RA, CSGALNACT1, CSMD1, CSN1S1, CSN2, CSNK1G3, CSTF2, CT45A1, CT45A2, CT45A3, CT45A6, CT47A1, CT47A11, CT47A3, CT47A4, CT47A5, CT47B1, CT55, CT83, CTNND1, CTSK, CTSS, CTTN, CUBN, CUL2, CUL4B, CUTC, CWC27, CXADR, CXorf51A, CXorf66, CYB5R4, CYC1, CYP11B1, CYP11B2, CYP26B1, CYP7A1, CYP7B1, CYRIB, CYSLTR1, DAP3, DAZL, DCAF12L1, DCAF12L2, DCAF8, DCLRE1C, DCP2, DCST1, DCST2, DCTN6, DCX, DDX4, DDX43, DDX46, DDX59, DEDD, DEFA1, DEFA1B, DEFA4, DEFA5, DEFA6, DEFB1, DENND1B, DENND3, DENND4B, DEPDC1B, DGAT1, DHFR, DHTKD1, DHX29, DIAPH2, DIMT1, DIP2C, DKK4, DLGAP2, DMGDH, DMTN, DMXL1, DNAAF11, DNAAF6, DNAJC19, DNAJC5B, DOC2A, DOCK11, DOCK5, DOK2, DOP1A, DPM3, DPPA5, DPYS, DPYSL2, DRC11L, DRP2, DSC1, DSC2, DSC3, DSG1, DSG2, DSG3, DSG4, DTWD2, DTX4, DUSP12, DUSP23, DUSP26, DUSP4, DYNC2H1, EBF2, ECHDC3, ECM1, ECT2, EDIL3, EEF1A1, EEF1D, EFNA1, EFNA3, EFNA5, EFR3A, EFS, EGR3, EIF5A2, ELF3, ELL2, ELOVL4, ELOVL7, ELP3, EMB, ENC1, ENOX2, ENSA, ENTPD4, ENTPD7, ENTREP3, EOLA1, EOLA2, EPB41L4A, EPHA7, EPHX1, EPHX2, EPPK1, ERAP1, ERBIN, ERCC8, ERI1, ERICH1, ESCO2, ESM1, ESX1, ETV3, ETV3L, EXO1, EXOSC4, EXTL3, F11R, F2R, F2RL1, F2RL2, F8A2, F8A3, F9, FAAP24, FADD, FAM107B, FAM110B, FAM111A, FAM111B, FAM133A, FAM135A, FAM135B, FAM151B, FAM169A, FAM170A, FAM171A1, FAM174A, FAM199X, FAM81B, FAM86B1, FASTK, FBH1, FBN2, FBXL17, FBXL6, FBXO16, FBXO25, FCER1A, FCER1G, FCGR1A, FCGR2A, FCGR2B, FCGR3A, FCHO2, FCRL1, FCRL2, FCRL3, FCRL4, FCRL5, FCRL6, FCRLA, FCRLB, FDFT1, FDPS, FEM1C, FER, FGF13, FGF16, FGF17, FH, FHIP2B, FHL1, FHL5, FILIP1, FIMP1, FIP1L1, FLAD1, FLG, FLG2, FMO5, FMR1, FMR1NB, FNDC3B, FNIP1, FNTA, FOXD4L1, FOXD4L5, FOXH1, FOXO3, FRMD4A, FRMD7, FRMPD3, FST, FTMT, FUBP3, FUT9, FZD3, FZD8, GABPB1, GABPB2, GABRR1, GABRR2, GAPT, GAREM1, GATA3, GATA4, GATAD2B, GBA1, GBE1, GBX1, GCNT4, GDF9, GDI2, GDPD3, GFM2, GFRA2, GFUS, GGH, GHSR, GID4, GIMAP1, GIMAP2, GIMAP4, GIMAP5, GIMAP6, GIMAP7, GIMAP8, GIN1, GJA10, GJA5, GJA8, GJB7, GJD4, GLA, GLI4, GLMP, GLRX, GLUD2, GLYAT, GLYATL1, GLYATL2, GML, GNB4, GNRH1, GOLPH3L, GON4L, GPAA1, GPATCH1, GPATCH4, GPBP1, GPC3, GPC4, GPCPD1, GPHN, GPHRA, GPHRB, GPIHBP1, GPR101, GPR119, GPR150, GPR174, GPR20, GPR25, GPR37L1, GPR50, GPRASP2, GPRASP3, GPT, GRAMD2B, GRIA3, GRIK2, GRINA, GSDMC, GSDMD, GSR, GTF2E2, GTF2H2C, GTF2IRD2, GTPBP4, GUCY2F, GZMA, GZMK, H2AB2, H2AB3, H2AC18, H2AC19, H2BC18, H2BC21, H2BW1, H2BW2, H3-3A, H3-7, H3C13, H3C14, H3C15, H4C14, H4C15, HACE1, HAPLN1, HAPLN2, HAX1, HCN3, HDGF, HEXB, HGH1, HGSNAT, HHLA1, HINT1, HIRIP3, HJV, HMBOX1, HMGB3, HMGCR, HMGN3, HMGN5, HNRNPH2, HOMER1, HOOK3, HPRT1, HR, HRH4, HRNR, HS6ST2, HSD17B4, HSF1, HSFX1, HSFX2, HSPA13, HSPA14, HSPA4, HSPA6, HSPB3, HTATSF1, HTN1, HTN3, HTR1A, HTR1B, HTR1E, HTR2C, IBTK, IDI1, IDI2, IDO1, IDO2, IDS, IFI16, IFT74, IGFN1, IGSF1, IGSF8, IGSF9, IKBKB, IL13RA1, IL13RA2, IL15RA, IL1RAPL2, IL25, IL2RA, IL31RA, IL4, IL6R, IL6ST, IL9R, ILF2, IMPACT, IMPG1, INAVA, INO80E, INSRR, INTS10, INTS3, INTS6L, INTS9, IPO11, IQGAP2, IQGAP3, IRAK1BP1, IRS4, ISG20L2, ISL1, ISL2, ISOC1, ITGA1, ITGA10, ITGA2, ITGA8, ITGAE, ITIH2, ITIH5, ITLN1, ITLN2, ITM2A, ITPKB, IVL, JADE2, JCAD, JMY, JRK, JTB, KANK4, KAT6A, KATNAL2, KBTBD11, KCNE5, KCNH2, KCNIP2, KCNJ10, KCNJ9, KCNK9, KCNMB2, KCNMB3, KCNN2, KCNN3, KCNQ3, KCNQ5, KCNU1, KCNV1, KCTD1, KCTD13, KCTD9, KGD4, KHDC1, KHDC1L, KHDC3L, KHDC4, KHDRBS3, KIAA0825, KIAA1210, KIAA1217, KIF13B, KIF14, KIF21B, KIF22, KIF2A, KIF3A, KIFC2, KIN, KIRREL1, KIT, KLF6, KLHDC9, KLHL13, KMO, KMT2E, KNL1, KPLCE, KPRP, KRABD3, KRTCAP2, LAD1, LAMA3, LAMP2, LAMTOR2, LARP4B, LCA5, LCE1A, LCE1B, LCE1C, LCE1D, LCE1E, LCE1F, LCE2A, LCE2B, LCE2D, LCE3A, LCE3D, LCE3E, LCE4A, LCE5A, LCE6A, LDOC1, LEAP2, LEFTY1, LEFTY2, LELP1, LENEP, LEPROTL1, LGI3, LGR6, LHFPL1, LHFPL2, LHX9, LIN9, LINGO4, LIPI, LIX1L, LMBRD1, LMNA, LMNB1, LNPEP, LONRF3, LOX, LOXL2, LPAR4, LPL, LPXN, LRATD2, LRCH2, LRCH4, LRRC14, LRRC61, LRRC71, LTAP1, LUZP4, LY6D, LY6E, LY6H, LY6K, LY9, LYNX1, LYPD2, LYRM2, LYRM7, LYSMD1, LYZL1, LYZL2, LZTS1, MACIR, MAF1, MAFA, MAGEA11, MAGEA8, MAGEA9, MAGEA9B, MAGEC1, MAGEC2, MAGEC3, MAGED2, MAGEE1, MAGEE2, MAGT1, MAMLD1, MAN2A1, MANEA, MAP1LC3C, MAP3K1, MAP3K7, MAP3K8, MAP7D3, MAPK15, MAPK3, MARF1, MARK2, MARVELD2, MAST4, MAZ, MBNL1, MBNL3, MCC, MCCC2, MCF2, MCL1, MCM10, MCM4, MCPH1, MCTP1, MCTS1, MDN1, ME1, MED19, MEF2C, MEF2D, MEGF10, MEIG1, MEP1B, METTL25B, MEX3A, MFHAS1, MFN1, MID2, MIER3, MINDY1, MIXL1, MKX, MLLT11, MMGT1, MNDA, MOCS2, MORC4, MORF4L2, MOSPD1, MPEG1, MPP7, MPZ, MRAP2, MROH1, MROH6, MRPL16, MRPL24, MRPL47, MRPL9, MRPS21, MS4A1, MS4A12, MS4A13, MS4A14, MS4A2, MS4A3, MS4A4A, MS4A4E, MS4A5, MS4A6A, MS4A6E, MSH3, MSRA, MSTO1, MTFR1, MTM1, MTMR1, MTMR11, MTMR9, MTO1, MTPAP, MTRES1, MTREX, MTX1, MUC1, MUC20, MVP, MYC, MYH11, MYH6, MYH7, MYO6, MYOM2, NAALADL2, NAIP, NAP1L3, NAPRT, NAXE, NBPF10, NBPF11, NBPF12, NBPF15, NBPF20, NCAM2, NCBP2L, NCEH1, NCSTN, NDE1, NDRG1, NDUFA1, NDUFAF2, NDUFB5, NDUFS2, NDUFS4, NECTIN4, NEFL, NEFM, NEIL2, NEK7, NES, NET1, NEXMIF, NGDN, NHLH1, NIT1, NKAIN3, NKAP, NKRF, NKX2-6, NKX3-1, NLGN1, NLN, NME3, NMT2, NOMO1, NOMO2, NOS1AP, NOS3, NOX1, NPC1, NPM2, NPR1, NR1I3, NR2E1, NR2F1, NR5A2, NRBP2, NREP, NRG1, NRIP1, NSA2, NSMAF, NSMCE2, NT5E, NTAN1, NTRK1, NUB1, NUCB2, NUDT12, NUDT17, NUDT18, NUDT5, NUGGC, NUP188, NUP210L, NUP62CL, NXF2, NXF2B, NXF3, NXT2, OAZ3, OC90, OCRL, ODAD2, ODAM, OGFRL1, OLAH, OLFML2B, OOEP, OOSP2, OPLAH, OPN3, OPTN, OR10J1, OR10J5, OR10K1, OR10K2, OR10Q1, OR10R2, OR10T2, OR10V1, OR10W1, OR10X1, OR10Z1, OR13H1, OR1S1, OR1S2, OR4C11, OR4C6, OR4D10, OR4D11, OR4D6, OR4D9, OR4P4, OR4S2, OR5A1, OR5A2, OR5AN1, OR5B12, OR5B17, OR5B2, OR5B21, OR5B3, OR6K2, OR6K3, OR6K6, OR6N1, OR6N2, OR6P1, OR6Q1, OR6Y1, OR9I1, OR9Q1, OR9Q2, ORC3, ORM2, OSBP, OSBPL1A, OSTM1, OTP, OTUD1, OTUD7B, P2RY1, P2RY10, PABIR2, PABIR3, PABPC1, PABPC5, PAGR1, PAK3, PAM, PAQR6, PARD3, PARP1, PARP10, PARP8, PASD1, PATL1, PBDC1, PBK, PBXIP1, PCBD2, PCDH11X, PCDH19, PCP4L1, PDE4D, PDE4DIP, PDE7A, PDE8B, PDGFRA, PDLIM2, PDSS2, PDXDC1, PDZK1, PEA15, PEAR1, PEBP4, PEX11B, PEX5L, PFDN2, PFKFB3, PFKP, PGGT1B, PGK1, PGLYRP4, PGM3, PGRMC1, PHAX, PHF20L1, PHF21A, PHF6, PHIP, PHYH, PHYHIP, PI4KB, PIAS3, PIEZO1, PIGM, PIK3CA, PIK3R1, PIP5K1A, PITRM1, PIWIL2, PJA2, PKLR, PKP1, PLAC1, PLAT, PLD1, PLD5, PLEC, PLEKHF1, PLEKHO1, PLK2, PLP1, PLPP1, PLS3, PM20D2, PMF1, PMPCB, PMVK, PNMA2, PNOC, PNRC1, PNRC2, POC5, POFUT3, POGZ, POLB, POLK, POLR3C, POLR3D, POLR3G, POLR3GL, POP4, POTEA, POTED, POU5F1B, PPDPFL, PPFIA1, PPIAL4C, PPIAL4D, PPIAL4G, PPIC, PPIP5K2, PPOX, PPP1R3B, PPP2CA, PPP2CB, PPP2R2A, PPP3CC, PPP4C, PPWD1, PRCC, PRDM6, PRIMA1, PRKAB2, PRKCQ, PRKD1, PRKDC, PROS1, PROSER2, PRPF18, PRPF3, PRPS1, PRR16, PRR27, PRR32, PRR9, PRRC1, PRRT2, PRSS35, PRSS55, PRUNE1, PSD3, PSEN2, PSMA8, PSMB4, PSMD10, PTK2B, PTP4A3, PTPN7, PTPRC, PUF60, PURG, PYCR3, PYGO2, PYHIN1, QPRT, QRSL1, QSOX1, R3HCC1, RAB13, RAB25, RAB2A, RAB33A, RAB3C, RAB9B, RABL2A, RAD17, RAD21L1, RAD50, RADX, RAP2C, RARRES2, RARS2, RASA1, RASGRF2, RBBP8, RBM11, RBM17, RBM41, RBM8A, RBMX, RBMX2, RBPMS, RECQL4, REEP4, REEP5, REPIN1, RFESD, RFX5, RGMB, RGS7, RGS7BP, RHBG, RHOBTB2, RHOBTB3, RHOXF1, RHOXF2B, RHPN1, RHPN2, RIMS1, RIMS2, RIOK3, RIPPLY2, RIT1, RLIM, RMC1, RNF115, RNF122, RNF125, RNF128, RNF138, RNF170, RNF180, RNGTT, RNPEP, RORC, RP1L1, RPL22L1, RPL39, RPL8, RPRD2, RPS23, RPS27, RPTN, RPUSD2, RRAGD, RTL3, RTL4, RTL8A, RTL8B, RTL8C, RTN3, RTN4IP1, RUMY3, RUMY4, RUSC1, RWDD2A, RXFP4, S100A1, S100A10, S100A12, S100A13, S100A14, S100A16, S100A2, S100A3, S100A4, S100A5, S100A6, S100A7, S100A7A, S100A8, S100A9, S100Z, SACK1H, SAGE1, SAMSN1, SAR1B, SARAF, SCAI, SCAMP1, SCAMP3, SCARA3, SCARA5, SCML4, SCNM1, SCRIB, SCRT1, SDCBP, SDE2, SDHAF4, SDHC, SEC22B, SEC24A, SEC31B, SEC61A2, SEC63, SELENBP1, SELENOH, SEMA4A, SEMA6A, SEMA6C, SENP6, SEPHS1, SERF1A, SERF1B, SERPING1, SETD9, SETDB1, SEZ6L2, SF3B4, SFMBT2, SFRP1, SFTPC, SGTB, SH2D1A, SH2D2A, SH2D4A, SH3BGRL, SH3BGRL2, SHANK2, SHARPIN, SHC1, SHE, SHISAL2B, SHROOM1, SKIC3, SKP1, SLA, SLAMF1, SLAMF6, SLAMF7, SLAMF8, SLAMF9, SLC12A2, SLC16A2, SLC17A5, SLC18A1, SLC20A2, SLC22A17, SLC24A4, SLC25A14, SLC25A37, SLC25A43, SLC25A44, SLC25A46, SLC25A5, SLC25A52, SLC25A53, SLC27A3, SLC27A6, SLC2A2, SLC30A5, SLC33A2, SLC35A1, SLC35D4, SLC35F5, SLC35G5, SLC38A9, SLC39A1, SLC39A14, SLC39A4, SLC45A4, SLC4A2, SLC50A1, SLC52A2, SLC6A14, SLC7A9, SLC9A6, SLCO4C1, SLCO6A1, SLF1, SLITRK2, SLITRK4, SLURP1, SLX1A, SMAP1, SMARCA1, SMARCD3, SMCP, SMG5, SMIM15, SMIM19, SMIM8, SMN1, SMN2, SNAI2, SNAP91, SNAPIN, SNCAIP, SNTG1, SNX14, SNX18, SNX2, SNX24, SNX27, SNX3, SOBP, SORBS3, SOWAHA, SOWAHD, SOX3, SOX7, SPACA1, SPANXB1, SPANXC, SPANXD, SPANXN1, SPANXN2, SPANXN3, SPANXN4, SPATA16, SPATA31A6, SPATA9, SPATC1, SPIDR, SPINDOC, SPMIP10, SPRR1A, SPRR1B, SPRR2A, SPRR2B, SPRR2D, SPRR2G, SPRR3, SPRR4, SPRY3, SPRYD7, SPTA1, SREK1, SREK1IP1, SRFBP1, SRGAP2B, SRP19, SRPX2, SRSF10, SRSF12, SS18, SSBP2, SSR2, ST3GAL1, ST8SIA4, STAG2, STARD4, STATH, STC1, STEEP1, STMN4, STOML1, STRC, STUM, STX3, SULT1A3, SUV39H2, SV2A, SV2C, SVIL, SYBU, SYNCRIP, SYT11, SYTL4, TAF3, TAF4B, TAF7L, TAF9, TAF9B, TAGLN2, TAOK2, TARS2, TASOR2, TBC1D30, TBC1D8B, TBCA, TBL1XR1, TBX18, TBX22, TBX6, TCEAL1, TCEAL2, TCEAL3, TCEAL4, TCEAL5, TCEAL6, TCEAL7, TCEAL8, TCEAL9, TCF7, TCHH, TCHHL1, TCIM, TCN1, TDRD10, TDRD12, TDRKH, TDRP, TENM1, TENT2, TENT5A, TENT5D, TEX13B, TEX15, TFDP3, TG, TGIF2LX, THAP1, THBS3, THEM4, THEM5, THEM6, THOC2, THTPA, TICAM2, TIMM8A, TLCD3B, TLX2, TMEM161B, TMEM167A, TMEM171, TMEM174, TMEM176A, TMEM176B, TMEM185A, TMEM212, TMEM219, TMEM232, TMEM255A, TMEM268, TMEM35A, TMEM71, TMEM74B, TMEM79, TMEM9, TMOD4, TMPRSS15, TMSB15A, TMSB15B, TMUB1, TMX2, TNC, TNFAIP8, TNFRSF10A, TNFRSF10B, TNFRSF10C, TNFRSF10D, TNFSF10, TNFSF15, TNFSF8, TNIK, TNKS, TNMD, TNNT1, TNNT2, TNPO1, TOMM40L, TONSL, TOP1MT, TOX, TPBG, TPM3, TRAPPC13, TRAPPC8, TRAPPC9, TRIB1, TRIM23, TRIM35, TRIM36, TRIM55, TRMT2B, TRPC5, TRPV4, TSACC, TSC22D3, TSHZ3, TSLP, TSNARE1, TSPAN6, TTC24, TTC39C, TTI2, TTK, TTPA, TTR, TUBAL3, TUFT1, TXNDC15, TXNIP, UBAP2L, UBE2A, UBE2B, UBE2J1, UBE2L6, UBE2NL, UBE2Q1, UBE2V2, UBE3D, UBQLN4, UBTFL1, UBXN2B, UBXN8, UCMA, UCN3, UFL1, UNC5D, UPF2, UPF3B, UPRT, UQCRFS1, UQCRQ, URI1, USF1, USP1, USP13, USP21, USP25, USP26, USP6NL, UTP15, VAMP7, VANGL2, VCAN, VDAC3, VGLL1, VHLL, VMA21, VPS13A, VPS13B, VPS28, VPS45, VPS72, VSIG1, VSIG8, VSTM2B, WAC, WDR36, WDR37, WDR41, WDR44, WDR64, WDR86, WDR88, WDR97, WHRN, WRN, XIAP, XKR5, XKR6, XKRX, XPO7, XRCC4, XTBD1, YPEL3, YTHDC2, YTHDF3, ZBED3, ZBTB41, ZBTB7B, ZC3H3, ZCCHC10, ZCCHC12, ZCCHC13, ZCCHC9, ZDHHC15, ZDHHC5, ZEB1, ZFAT, ZFP41, ZFP91, ZFTA, ZFTRAF1, ZFYVE16, ZG16, ZIC3, ZMAT1, ZMAT3, ZMAT4, ZNF16, ZNF236, ZNF250, ZNF251, ZNF280C, ZNF281, ZNF292, ZNF34, ZNF395, ZNF438, ZNF449, ZNF467, ZNF517, ZNF521, ZNF536, ZNF596, ZNF608, ZNF623, ZNF639, ZNF678, ZNF687, ZNF696, ZNF7, ZNF705B, ZNF707, ZNF746, ZNF75D, ZNF775, ZNF777, ZNF783, ZNF862, ZNG1F, ZSWIM6
